Paper: PMC9110158
Gene lists read by software from the paper's tables and supplementary files (Rummagene). Names were converted to human gene symbols, whatever the organism studied; row order is not kept.

Column: 7714034.f1.docx-6-Gene_symbol
Caption: The following are available online: Table S1. TCM herbs with frequency over 8 in 104 cases reported in the database of National Service Platform for Academic Experience of famous TCM doctors and CNKI, for improvement of hyperlipidemia and obesity. Table S2. PRISMA checklist. Table S3. Search strategy for Cochrane Library. Table S4. Jadad scores of the included studies by two raters. Table S5. Subgroup analyses of the effects of LGZG on serum lipids and obesity parameters. Table S6. The main active components of LGZG. Table S7. Targets of LGZG responsible for treatment of obesity and lipid disorders. Table S8. GO and KEGG enrichment analysis of the key targets of LGZG in treating obesity and lipid disorders (top 20). Table S9. Bioactive components of LGZG potentially responsible for management of serum lipids and obesity. Figure S1. Chemical structures of major components in original or modified LGZG preparation for quality control by HPLC. Figure S2. Subgroup analyses for TG according to types of intervention and control and duration of intervention. Figure S3. Subgroup analyses for TC according to types of intervention and control. Figure S4. Subgroup analyses for LDL-c according to types of intervention and control and duration of intervention. Figure S5. Subgroup analyses for HDL-c according to types of intervention and control and duration of intervention. Figure S6. Subgroup analyses for BMI according to types of intervention and control and duration of intervention. Figure S7. Begg's regression analyses for publication bias. Figure S8. Network plot of the active compounds of LGZG and related targets  Click here for additional data file
Genes (93): FDFT1 SOAT1 TLR2 PTPN1 ABCG2 NPY5R ACP1 SLC6A2 ACHE FAAH CA4 CASP1 F2 RXRA CHRM1 SLC6A4 SCD PPARG PLA2G1B PPARD APOB SLC10A2 EPHB2 CYP2C9 SCARB1 ALOX5 SREBF2 BCHE NR1H3 GSTK1 CYP2C19 MAOA ADORA1 HSD11B1 CA3 NR1I2 GCK PTGS2 ENPP2 ADRB2 FABP4 CYP19A1 PLG IL6 ESR2 UGT1A1 NFKB1 IL1B FABP2 CNR1 NAMPT CYP3A4 HMOX1 ENPP1 LDLR PPARA AKT2 CES1 DGAT1 INSR CCL2 AR ABCB1 TNF MAPK1 HMGCR AKR1C3 NR3C1 UGT1A3 AKR1C2 SLC6A3 NR1H4 CYP2D6 CASP3 VEGFA MAOB HPGDS AKR1B1 PON1 MMP3 TGFB1 ACE MMP14 ESR1 HIF1A NPC1L1 DPP4 AGTR1 SLC22A8 ESRRA AHR SERPINE1 SLC16A1
